Paper: PMC5503417
Gene lists read by software from the paper's tables and supplementary files (Rummagene). Names were converted to human gene symbols, whatever the organism studied; row order is not kept.

Column: pnfs-22-090.nxml--Unnamed_0
Caption: levels related to lipid metabolism obtained in experiments 1 and 2 are shown in **Table 5**  Enzymes activities and relative mRNA expression levels in livers from rats fed experimental diets for 4 weeksEnzyme activity (nmol/min/mg protein)CPT-2ACOXFASACCG6PDHMEmRNA expression level (arbitrary units)ABCA1ABCG5ABCG8ACAT-1CYP7A1HMGCRLDLRSRB1SHP-1SREBF-2
Genes (13): ABCA1 ABCG5 ABCG8 ACOX1 CYP7A1 FAS H6PD HMGCR LDLR MMP12 PTPN6 SCARB1 SOAT1
